Paper: PMC3306271
Source: Rummagene, which extracts columns of genes from supplementary tables. Genes are given as human symbols even where the study used another organism, and not in the table's order.

Column: 1756-0500-5-107.nxml--Gene_name
Caption: are few previous studies for validation of selected HKGs across various tissues in pigs [**1**]  Selected candidate reference genes, primers, and PCR reactions efficienciesB2MBLMGAPDHHPRT1PPIARPL4SDHATBPYWHAZ
Genes (9): B2M, BLM, GAPDH, HPRT1, PPIA, RPL4, SDHA, TBP, YWHAZ
